Paper: PMC7377517
Source: Rummagene, which extracts columns of genes from supplementary tables. Genes are given as human symbols even where the study used another organism, and not in the table's order.

Column: ppat.1008220.s006.docx-0-Targeted_gene
Caption: [121, 122]. Primers for the host factors analyzed and control GAPDH are listed in **S5 Table**  Oligonucleotides used in this study.(DOCX)  Click here for additional data file
Genes (15): STX8, RAB3A, STX7, HGS, RAB11A, RAB7A, RAB8B, VCP, GAPDH, STX5, RAB1A, VPS11, VAMP8, RAB1B, VAMP7

Column: ppat.1008220.s002.xlsx-Trafficome-Gene_Name; ppat.1008220.s003.xlsx-Score_overview-Unnamed_2; ppat.1008220.s003.xlsx-Complete_scoring-Unnamed_1; ppat.1008220.s003.xlsx-Comparison-All_targets
Caption: [GO] terms. This subset of 496 genes was termed ‘trafficome’ and is listed in **S1 Table**  Full list of the 496 host factors targeted in the siRNA screen including gene symbols, NCBI Gene IDs and corresponding accession numbers, UniProt entry no. and corresponding entry names, official full names, and aliases.(XLSX)  Click here for additional data file
Genes (495): CDC42, VPS41, CCS, IFNG, TIMM10, RERE, GSR, COG2, NDUFA13, NUDT4, HSP90AA1, KPNA1, CSPG5, CHMP7, NUP42, TNFSF14, DOP1B, ERGIC1, EIF2D, MXI1, GOLGA2, KLHL2, ABCD1, PTPRK, NCBP2, NEFL, SLC25A2, TOMM70, GPX2, STX16, MYBBP1A, KIF1C, COPB2, GGA2, NUP107, SEC22A, F2R, TIMM17A, TNF, BNIP3, FYB1, TLK1, SORT1, BMPR1A, APOA4, GSTA3, PEX19, MYH9, SRSF10, TIMM8B, PTGS2, COPZ2, RHOB, UPF1, ANK3, RER1, COG1, GOLGA5, PEX3, MAP1LC3A, VPS4A, RAB30, NUP214, KDELR2, PEX7, VAMP7, PTTG1IP, WIPI1, SSR1, PEX26, ABCA2, ARCN1, RTP3, IQGAP1, MAP1A, DDX39B, SEC31A, HK2, TNPO1, PFKFB1, VPS35, SCAMP1, LONP2, NAGPA, MKKS, SIRT1, TRPS1, RYR2, PEX12, ABCG1, CLTC, PPP1R10, RBSN, COG5, HGS, ULK1, ATG12, SNX15, ATP5F1D, NXF2, MYO6, BCL2L1, NUP133, COPG1, DYNC1I1, DCLK1, RBM22, ARL1, APBA1, ATG16L1, CRYAA, RAB2A, CALR, CAV1, MAP1B, NLGN1, RAB14, PRKCI, PKLR, RAB27A, HERC2, TMED10, SCAMP3, AP3M1, MYO5A, ALDOA, MYH2, DUSP16, MTX2, SET, ARSB, EIF5A, GPI, ATP2A2, ZW10, TP53, FAF1, CLN3, GPX1, GABARAP, TIMM23, TRAPPC8, UPF2, GOSR1, MON2, TOMM40, MDFI, PGAM1, TPR, ANP32A, SLC25A1, SSR4, AKAP6, SEC24C, GSTA2, TIMM13, GGA3, GNAS, COPZ1, STX5, SAR1A, OSBPL5, TSPO, RAB11A, SEC63, BCL6, RAB33B, COG7, FLNA, TIMM44, MAP1LC3B, COPB1, IRGC, CRYAB, GOLIM4, IPO5, RAB8A, MYL6B, SRP54, RAB6B, TPM1, SMG5, KPNA5, TOMM20, RASSF9, RAB7A, UXT, KIF1A, VPS13A, USE1, KPNA3, KHDRBS1, STEAP2, SNAPIN, LYST, AP3S2, ABCA1, PEX14, NFKBIL1, SAR1B, KTN1, DERL2, COPG2, BCL2, NBR1, DDX39A, LSG1, ATG9B, GPX3, RAB25, RAB15, RPAIN, EEA1, TGFB1, AP3D1, MTOR, TRNT1, TRAM1, TAPBP, SQSTM1, NAPA, AP1G1, ATP2C1, CDC37, RHOA, RABIF, CBLB, KIF13B, PPIH, NPC2, HOMER3, ATG3, RAB3IP, GPX4, KATNB1, ATG5, RPL11, ATG10, NPC1, HMGXB4, SCAMP2, SOD1, TOMM5, AP2A1, RPGR, SLC25A15, PIK3C3, AGFG1, TOMM7, LMAN2L, AP1M2, AKT1, SEC23A, YKT6, GORASP1, MX2, MYO1E, NF1, KIF5B, OPTN, RAB3GAP2, RAB4A, IRGQ, RPL23, MYH6, KPNA2, TRPC4AP, MYBPC3, DERL1, BARD1, PDK1, PICK1, AP2A2, VPS4B, PREB, MAP1S, GLI3, PRDX2, ATP5PO, PXN, RANBP2, ZFYVE9, CLTB, NFKBIE, ERP29, BET1L, G3BP2, STIP1, RTP4, DYNLRB1, HHEX, SSR2, XPO7, PEX1, ATG9A, MCM3AP, NRBP1, CPT1B, DYNC1I2, MYH3, SEC13, SELENOS, KPNA6, SEC22B, TSC1, GAPDH, LRPPRC, MIPEP, RAB1A, GOLGA3, CEP57, LDHA, GOSR2, STAP1, RAB35, MYH4, TGFB2, KPNA4, VPS26A, GABARAPL2, TNNT2, CD74, ARF1, CD27, SYNRG, TRAK1, MX1, ZFYVE16, NLRP12, TSC2, IRGM, AIP, STX18, KIF3B, TGFBR1, VTI1A, SLC25A13, CD24, PDIA3, ATG4B, LMAN1, ATG4D, MFN2, LONP1, APPBP2, VCP, KIF4A, SEC62, ACD, DNAL4, SNAP23, AGXT, IL10, SCG5, RAB9B, BAK1, PIKFYVE, TRAPPC2, RHOT1, BBS4, CD209, SDCBP2, MYH7, SDCBP, SEC22C, ANKRD27, G6PD, ROMO1, SEC24B, NLRP3, TAOK2, COPE, SEC24D, CTSA, LACRT, DYNLRB2, SOD2, USO1, CLEC4M, GRPEL1, UHMK1, NAPG, POFUT3, TINAGL1, AP3B2, CPT2, NPM1, BMP4, RAE1, DDX19B, ACTC1, ARFGAP3, BET1, ARFIP1, SMG7, PEX10, GBF1, NUP98, KIF5A, VPS45, PEX13, PGK1, NUP205, AAAS, GGA1, PEX5, NUP160, FYRD1, NEDD4, GOPC, TOMM34, COG3, NCKIPSD, DNAJC19, MYO7A, M6PR, SMG1, AP3B1, STRADA, SLC25A20, KIFBP, LTBP2, MALT1, TOM1, GOLGB1, MYL1, SEC24A, ATG7, MYH10, STARD3, APOE, SMAD3, ARFGAP1, RHOT2, KPNB1, RAB5A, TIMM17B, ATXN1, STXBP2, DYNC1H1, TRIP6, TIMM9, BCL3, CAPN10, CDH1, ADRB2, BECN1, F2, YWHAH, PEX16, CLTA, KDELR1, SEC23IP, MYLK2, XPO6, DDX25, COPA, ATG4C, SRSF12, CAT, RAB9A, TAMM41, PEX6, PRDX5, NFKBIA, STRADB, SMG6, SNX17, TPI1, RPS15, KIF1B, TOMM22, GSK3B, MPO, FOS, ICMT, RAC1, TMX1, JUN, ATG4A, KRT18, EXOC5, MYO9B, ENO1, PML, MYL7, HNRNPA1, SLC25A12, OPA1, TUBA4A, GSTA1, SNX6, STX7, HTATIP2, TAP2

Column: ppat.1008220.s005.docx-0-Gene_symbol
Caption: target sequences for these siRNAs and those ordered for validation experiments, are listed in **S4 Table**  Individual siRNA information used for validation.(DOCX)  Click here for additional data file
Genes (11): RAB7A, VAMP7, STX7, VCP, VAMP8, RAB1A, RAB11A, PLK1, VPS11, HGS, STX5

Column: ppat.1008220.s003.xlsx-Score_overview-Unnamed_6; ppat.1008220.s003.xlsx-Comparison-Hits_only; ppat.1008220.s003.xlsx-Comparison-Hits_only_1; ppat.1008220.s003.xlsx-Comparison-Hits_only_2; ppat.1008220.s003.xlsx-Comparison-Hits_only_3
Caption: siRNAs per target. This summary resulted in a list of final hits shown in **S2 Table**  Summary of the analysis of the executed trafficome siRNA screen with lists of the scoring of all targets, the scoring of the hits only, and the scoring of low-, mid-, and high-ranking hits (scoring of 1–4, 5–7, or ≥8, respectively; see main text for scoring details) for comparison.(XLSX)  Click here for additional data file
Genes (404): RERE, PIK3C3, DYNC1I2, AP3S2, ZW10, BNIP3, RAB3IP, SEC24A, STIP1, NPC2, NAGPA, MTOR, TUBA4A, SOD1, PML, TPM1, CSPG5, ARSB, ATG4A, SLC25A12, TIMM17B, KTN1, KPNA2, ATG4D, KRT18, LONP2, SMAD3, NUDT4, RYR2, SDCBP2, PGK1, TMED10, GOLGA2, MYO7A, IRGQ, AP3B1, G6PD, SRSF12, EEA1, MAP1LC3A, RPL23, JUN, TRAPPC8, ROMO1, NXF2, TRPC4AP, UPF1, MYBBP1A, SSR4, MYO6, RTP4, PRDX2, NCKIPSD, CLTC, NUP205, GOSR1, RBSN, DCLK1, MXI1, TGFB1, TNFSF14, ANKRD27, SEC24C, ATG4C, PTPRK, EXOC5, LONP1, GPX2, RER1, VPS26A, FYRD1, BCL6, CD209, MON2, RBM22, ERGIC1, COPZ1, APOE, RHOB, ATG16L1, DYNLRB1, TRAK1, SEC31A, RAB5A, CRYAB, NUP98, ATXN1, HK2, SLC25A20, PDIA3, KPNA6, PRKCI, ARL1, ATP2A2, RPS15, DYNC1H1, RAB27A, HNRNPA1, GOLGA3, VAMP7, COG5, HSP90AA1, SCAMP3, PEX3, SQSTM1, PEX7, AAAS, GSR, PEX5, FLNA, COG2, VPS35, MX2, GPX1, SCAMP2, RAB30, TPI1, GAPDH, NUP214, GPX3, SSR1, CEP57, STX18, ARFGAP3, YWHAH, ATG3, COPA, KIF4A, AKT1, DNAJC19, CLTB, KIF1A, ZFYVE16, MYL7, OPA1, VPS41, FYB1, TIMM13, TRIP6, TOM1, TLK1, KDELR2, HTATIP2, STAP1, COPB1, DYNC1I1, VPS13A, PREB, TINAGL1, RHOT1, LMAN1, SORT1, SLC25A13, TNF, GORASP1, AP3D1, VPS4B, TGFBR1, NPM1, MPO, STX7, RAB2A, AGFG1, DUSP16, KPNA4, TIMM10, ACD, KIF3B, CAPN10, MTX2, NDUFA13, NFKBIA, SMG5, CD27, RAB35, FAF1, TGFB2, PEX14, GRPEL1, GSTA1, MX1, MAP1A, NRBP1, EIF2D, COPE, MYLK2, KIF5B, AGXT, OSBPL5, BCL2L1, TAMM41, RANBP2, RAB33B, GSK3B, CLN3, IRGM, NEFL, RPL11, SLC25A15, MYH4, ABCG1, NUP160, DERL2, HGS, COG7, ATG10, RAB4A, SRSF10, FOS, STEAP2, SNAPIN, RAB14, KIFBP, HMGXB4, NAPA, IL10, SEC22A, PKLR, ACTC1, TOMM22, PTTG1IP, LTBP2, F2, GGA1, KPNB1, TIMM44, MCM3AP, TIMM17A, SEC62, CPT1B, USE1, ARFIP1, NLRP12, COG3, RABIF, NUP133, AIP, MAP1S, GABARAP, STX5, PEX6, STXBP2, DERL1, COPZ2, DDX19B, TSPO, TOMM20, KPNA3, MYL6B, USO1, MYBPC3, BET1, TOMM34, RAB11A, MFN2, YKT6, RHOA, ATG9A, RPGR, SEC22C, BMP4, AP3B2, DDX39B, GGA3, PEX16, CD24, ABCA2, M6PR, LDHA, WIPI1, SAR1B, CCS, MDFI, AP2A1, NPC1, CPT2, RAB1A, COG1, APPBP2, SEC63, DYNLRB2, MYH7, CRYAA, CAT, NLGN1, STRADA, TRAM1, MYO1E, ANK3, MAP1B, MYH9, HERC2, SNAP23, SLC25A2, RAB3GAP2, DDX25, SET, PEX19, RAB25, PICK1, GOSR2, NLRP3, SEC23IP, COPB2, MYL1, PGAM1, ATP5PO, MAP1LC3B, ARCN1, NCBP2, COPG1, KIF13B, KLHL2, TAOK2, BCL3, SELENOS, BCL2, GABARAPL2, SYNRG, NFKBIE, TIMM23, IPO5, ICMT, PRDX5, KATNB1, RASSF9, PPIH, STX16, SRP54, MIPEP, SAR1A, RHOT2, MYH6, NFKBIL1, TNNT2, TOMM7, NUP107, CLTA, LACRT, TOMM5, PDK1, KDELR1, RAB8A, AP1M2, RAC1, LRPPRC, TSC2, MYO9B, TSC1, SDCBP, STRADB, TP53, CDH1, BMPR1A, SEC24D, ALDOA, TIMM8B, DNAL4, F2R, PEX10, VTI1A, LYST, VPS45, PFKFB1, CLEC4M, ATG7, RAB7A, VPS4A, BARD1, G3BP2, GOLGA5, SCG5, TPR, UHMK1, XPO7, CDC37, APBA1, KIF5A, BBS4, AKAP6, KHDRBS1, CDC42, AP1G1, PIKFYVE, MYH2, POFUT3, PXN, SEC22B, GBF1, BAK1, GNAS, CHMP7, KIF1C, SNX15, KIF1B, VCP, MYH10, ERP29, IQGAP1, RAB9A, APOA4, TIMM9, NBR1, IRGC

Column: ppat.1008220.s003.xlsx-Score_overview-Unnamed_10; ppat.1008220.s003.xlsx-Comparison-Low_hits
Genes (160): GORASP1, TOMM20, RAB33B, NUP133, APOA4, SAR1A, RABIF, DDX25, MYL1, PIK3C3, VPS41, GSR, RHOA, MYH2, STAP1, BAK1, NUP98, MYO1E, GOSR1, SAR1B, CAPN10, NBR1, NAGPA, KPNA6, APOE, TPI1, ATG16L1, MYBPC3, IPO5, DERL1, PDK1, KDELR2, RBSN, LYST, LTBP2, GSTA1, TUBA4A, MAP1B, GOLGA2, ARSB, PGK1, CAT, TNF, TSC2, MYL6B, SEC24A, GBF1, DERL2, SEC22A, AKAP6, IRGQ, ABCG1, KTN1, NRBP1, APPBP2, HNRNPA1, BARD1, DYNLRB1, AP1M2, MX2, OPA1, NUP205, SEC31A, PEX19, SCAMP2, ATG4A, TRAK1, IRGC, LRPPRC, AP3B2, UHMK1, WIPI1, DYNC1I2, RAB27A, AGXT, RASSF9, MIPEP, GPX1, TOMM5, FYB1, NUP160, TRAM1, ZW10, KLHL2, ARFGAP3, SLC25A2, LACRT, SSR4, M6PR, PXN, MYL7, AP1G1, RBM22, COPE, TIMM17A, SEC23IP, MX1, RAB3IP, GGA1, DNAL4, USE1, MYO7A, MON2, YKT6, HK2, RAB35, RTP4, RHOT2, TNNT2, NUDT4, KIF13B, APBA1, MYH4, MAP1S, STX16, STRADB, TIMM8B, G6PD, NLRP3, CRYAB, SLC25A15, SRSF12, HMGXB4, TP53, RAB5A, XPO7, NPC2, EEA1, YWHAH, MYLK2, TIMM23, MTOR, PDIA3, COG1, COPZ1, HSP90AA1, VPS45, RAC1, RAB30, TIMM9, AP3S2, PRKCI, PEX14, EIF2D, PICK1, MYH6, ICMT, RPL23, RAB4A, MTX2, NLRP12, RAB25, ATG7, SDCBP, KIFBP, ATXN1, UPF1, HTATIP2, IRGM, NXF2

Column: ppat.1008220.s003.xlsx-Score_overview-Unnamed_14; ppat.1008220.s003.xlsx-Comparison-Mid_hits
Genes (123): CLN3, NPC1, SCG5, ARFIP1, RYR2, VPS13A, PPIH, AIP, IQGAP1, GOSR2, TLK1, CCS, STEAP2, RAB14, SDCBP2, MXI1, TNFSF14, COG7, COG3, LMAN1, PIKFYVE, ACD, GPX2, CDC42, F2, CD27, TIMM10, COG5, MYO9B, SLC25A13, KATNB1, RAB7A, VPS26A, GABARAPL2, ROMO1, PEX16, GOLGA5, DDX39B, KIF3B, KHDRBS1, ATP2A2, GABARAP, SLC25A20, ERP29, DDX19B, COG2, VTI1A, POFUT3, PEX5, SET, CLEC4M, TSPO, DYNLRB2, RAB2A, SEC22C, SCAMP3, SEC24C, KRT18, NPM1, ANKRD27, BCL3, GOLGA3, RAB8A, DCLK1, TGFB1, GNAS, USO1, MYH9, PML, FAF1, F2R, NUP107, CD209, RER1, KIF4A, CHMP7, MYO6, CSPG5, AP3B1, TSC1, RAB9A, BNIP3, AAAS, PFKFB1, KIF5B, SRSF10, COPZ2, ZFYVE16, SELENOS, FYRD1, TRIP6, STIP1, SSR1, KPNA3, TGFBR1, CD24, KPNA4, MAP1LC3B, KPNA2, SMAD3, PGAM1, NCBP2, BET1, ACTC1, SNAPIN, ATP5PO, KIF5A, TPM1, NFKBIE, DYNC1I1, NFKBIL1, TIMM17B, SOD1, MAP1LC3A, ATG9A, STX18, CDH1, MYH7, RPS15, SQSTM1, RERE, CPT2, PKLR

Column: ppat.1008220.s003.xlsx-Score_overview-Unnamed_18; ppat.1008220.s003.xlsx-Comparison-High_hits
Genes (121): TAOK2, LONP2, GSK3B, VPS35, STXBP2, FOS, STX7, TOMM22, TIMM13, BMP4, PEX6, TOMM34, CLTB, KPNB1, G3BP2, SEC63, RPGR, AP3D1, VAMP7, TAMM41, MAP1A, PEX10, OSBPL5, IL10, MYH10, GGA3, COPB2, STRADA, CDC37, BCL6, EXOC5, SYNRG, VPS4B, BCL2L1, CRYAA, ANK3, NEFL, TRAPPC8, SORT1, KIF1B, SNAP23, GRPEL1, NDUFA13, PREB, CEP57, PEX3, KIF1C, RANBP2, ERGIC1, MYBBP1A, SEC24D, TINAGL1, BMPR1A, LONP1, AP2A1, RAB1A, RAB11A, SNX15, KIF1A, RHOB, VCP, TRPC4AP, CLTA, SLC25A12, HGS, CLTC, MPO, PEX7, RPL11, MCM3AP, AKT1, TOM1, RAB3GAP2, ATG4D, LDHA, PRDX2, RHOT1, NLGN1, FLNA, STX5, HERC2, SEC62, CPT1B, VPS4A, BBS4, ATG10, PTTG1IP, DYNC1H1, TOMM7, ATG4C, MFN2, ALDOA, AGFG1, SRP54, ARCN1, TPR, TIMM44, NCKIPSD, BCL2, ATG3, DUSP16, SEC22B, NUP214, GPX3, COPB1, JUN, COPA, NAPA, DNAJC19, TGFB2, KDELR1, MDFI, PTPRK, NFKBIA, TMED10, COPG1, PRDX5, ABCA2, GAPDH, ARL1, SMG5
